Paper: PMC3056769
Gene lists read by software from the paper's tables and supplementary files (Rummagene). Names were converted to human gene symbols, whatever the organism studied; row order is not kept.

Column: pone.0017795.s001.xls-Sheet1-van_t_Veer_signature
Caption: annotations. The gene lists of the van't Veer and Wang signatures are listed in **Table S1**  Gene symbols of the genes in van't Veer and Wang signatures used in the analysis. The Wang signatures were converted from the published probe sets by Affymetrix official tables. The van't Veer signature was converted from the published probes using BLAST. The common gene cyclin E2 is highlighted.(XLS)  Click here for additional data file
Genes (37): MELK, RUNDC1, NMU, SERF1A, MTDH, DCK, ECT2, MMP9, MSANTD3, EBF4, LIN9, RFC4, EXT1, COL4A2, GMPS, RTN4RL1, PRC1, ADGRG6, DIAPH3, BBC3, NUSAP1, SCUBE2, TSPYL5, IGFBP5, LPCAT1, GPR180, ESM1, PLAAT1, MCM6, GNAZ, SLC2A3, ALDH4A1, ZNF385B, ECI2, PITRM1, DTL, FLT1

Column: pone.0017795.s001.xls-Sheet1-Wang_60_gene_ER_signature
Genes (30): ABLIM1, TACC2, ORC3, GFOD2, UCKL1, ACACB, GTSE1, C3, PSMC2, NEURL1, AP2A2, OR12D2, NCAPG2, CCNE2, PPP1CC, ZFP36L2, EEF1A2, YIF1A, PHF11, DUSP4, TESPA1, GOLM1, BICD1, ATAD2, CENPU, PGAP6, ZCCHC8, CAPN2, CNKSR1, FKBP2

Column: pone.0017795.s001.xls-Sheet1-Wang_76_gene_signature
Genes (36): TESPA1, UCKL1, C3, ABLIM1, ZCCHC8, ZNF362, NEURL1, TACC2, EEF1A2, NCAPG2, ANAPC15, PSMC2, PHF11, ACOT11, CEP57, ATAD2, ORC3, PGAP6, GTSE1, PARP4, AP2A2, CENPU, YIF1A, GOLM1, GABRQ, GFOD2, CCNE2, ACACB, CAPN2, CNKSR1, BICD1, COL2A1, FKBP2, OR12D2, PPP1CC, DUSP4
